Paper: PMC12446759
Gene lists read by software from the paper's tables and supplementary files (Rummagene). Names were converted to human gene symbols, whatever the organism studied; row order is not kept.

Column: mmc1.docx-1-Genes
Genes (5): GAPDH, IL10, MRC1, PTGES, VEGFA
